Paper: PMC7862665
Source: Rummagene, which extracts columns of genes from supplementary tables. Genes are given as human symbols even where the study used another organism, and not in the table's order.

Column: 41418_2020_Article_696.nxml--E3_ligase
Caption: discussed in this section of the review are summarised in Fig. 4 and Table **3**  E3 ubiquitin ligase-dependent regulation of cell death in glioblastomaA20BIRC2BIRC3Cul3HOIPITCHMdm2RNF138RNF168SMURF2TRAF2XIAP
Genes (10): BIRC2 BIRC3 ITCH RNF138 RNF168 RNF31 SMURF2 TNFAIP3 TRAF2 XIAP

Column: 41418_2020_Article_696.nxml--Substrate_Downstream_effector
Genes (8): CIC EGFR IFI27 MAP2K6 NF1 PFKP PHLPP1 PTEN
